Paper: PMC10285395
Gene lists read by software from the paper's tables and supplementary files (Rummagene). Names were converted to human gene symbols, whatever the organism studied; row order is not kept.

Column: fmolb-10-1184285.pdf-2-Gene
Genes (5): LUM ANXA2 VIM TNXB DES
